Paper: PMC12285055
Source: Rummagene, which extracts columns of genes from supplementary tables. Genes are given as human symbols even where the study used another organism, and not in the table's order.

Column: nihms-2094265.nxml-Table_3-Antibody
Genes (13): NGFR, CD19, LEPR, VCAM1, THY1, CXCL12, NT5E, PTPRC, CD14, MCAM, CD34, CSPG4, ICAM1

Column: nihms-2094265.nxml-Table_4-Target
Genes (23): ITGA7, ITGA8, ITGB8, ITGB1, ITGB5, ITGA10, ITGA1, ITGAV, ITGA6, ITGB3, ITGA11, ITGA5, ITGA3, MMP9, ITGB7, ITGA9, COL1A1, ITGA4, ITGB2, ACTA2, ITGA2, FN1, HPRT1

Column: nihms-2094265.nxml-Table_5-Protein_code
Genes (7): MCAM, NGFR, LEPR, CSPG4, VCAM1, ICAM1, CXCL12

Column: nihms-2094265.nxml-Table_6-Symbol
Genes (28): FGFR2, GDF10, LAMB3, FBLN5, COL4A2, COL22A1, HPSE, COL4A5, COL11A2, ADAMTS16, LUM, ANOS1, SERPINE2, COL1A1, TNC, LRRC15, GREM1, PCOLCE2, FBLN2, SERPINA3, CPXM2, PLAT, WNT2, COL18A1, CHI3L1, SPINT2, CCBE1, RARRES2

Column: nihms-2094265.nxml-Table_7-Gene
Genes (16): ITGB3, ITGA6, ITGB5, ITGB2, ITGAV, ITGA7, ITGB8, ITGA8, ITGA11, ITGA3, ITGA4, ITGA2, ITGA10, ITGB1, ITGA5, ITGA1
